Source: Rummagene, which extracts columns of genes from supplementary tables. Genes are given as human symbols even where the study used another organism, and not in the table's order.

Genes (10): TOP2A NDC80 NCAPG AURKB BUB1B CCNB2 BUB1 CCNA2 CDK1 CCNB1
Column: 12935_2019_854_MOESM1_ESM.docx-0-Genes
Caption: Human ESCC cell line EC**1**  Additional file 1. Figure. S1: Expression heatmap of the 146 DEGs. Figure S2: Construction of PPI network for 146 DEGs in ESCC. Figure S3: Construction of PPI network for 146 DEGs and their related genes in ESCC. Figure S4: Targetable TOP2A subnetwork. Figure S5: Relative mRNA expression levels of the 10 hub genes in EC109 cells compare to that in Het-1A. Table S1: The 10 hub genes and corresponding primer sets. Table S2: Prognostic information of the 10 hub genes in ESCC patients

Genes (9): BUB1 NDC80 NCAPG CDK1 CCNB1 TOP2A AURKB CCNA2 CCNB2
Column: 12935_2019_854_MOESM1_ESM.docx-1-Genes; 12935_2019_Article_854.nxml--Genes

Paper: PMC6530124
